Paper: PMC12036906 (part 1 of 2)
Gene lists read by software from the paper's tables and supplementary files (Rummagene). Names were converted to human gene symbols, whatever the organism studied; row order is not kept.

Column: pone.0320744.s002.pdf-1-TNFSF8
Genes (10): AREG CCR7 CD27 CXCR4 GPR183 GZMK IL7R LEF1 TCF7 TXK

Column: pone.0320744.s007.xlsx-preVpost_all_groups-Unnamed_0
Genes (88): AHNAK AIMP1 BCAS2 BCLAF1 CCDC59 CCL5 CCND3 CCNL1 CD2 CD53 CD55 CD69 CHD1 CLDND1 CLIC1 CST7 CUL3 CWC15 DDX21 DNAJB6 DYNLL1 EFHD2 EIF1 EIF1B ELF1 EML4 FOXP1 FTH1 G3BP2 GBP5 GNLY GPR183 GSPT1 GZMA GZMH HEBP2 HERPUD1 HSPA5 HSPA9 ID2 IFI16 IL32 ITGB1 JUND KLRG1 KLRK1 LEPROTL1 LTB MALT1 MAPK1IP1L MBP MT-ATP6 MYO1F NFKB1 NHERF1 NKG7 NOP58 NR4A2 OXNAD1 PIK3R1 PPP1R15A PRF1 PSMB9 PSME2 RBM38 RBM39 REL RESF1 RGCC RHOH RNF125 RNMT RPS4Y1 RSRC2 S100A11 SBDS SELENOK SFXN1 SLC2A3 SPN STAT1 STRAP TAP1 TNFAIP3 TXNIP WHAMM WTAP YPEL5

Column: pone.0320744.s007.xlsx-pre_GoodvPoor_Tcells-Unnamed_0
Genes (1183): ABCC1 ABHD13 ABHD17A ABLIM1 ABRACL ABTB1 ACAA1 ACAA2 ACAT1 ACP5 ACSS1 ACTG1 ADA2 ADAM10 ADAM19 ADD3 ADGRE5 ADGRG1 ADI1 ADIPOR1 ADK ADNP2 ADSL AFF4 AIF1 AIMP1 AKIRIN1 AKIRIN2 AKR1A1 AKR7A2 AKTIP ALDH16A1 ALG13 ALOX5AP ANK3 ANKH ANKRD44 ANKRD49 ANP32E ANTXR2 ANXA2 ANXA5 AOAH AP1G2 AP1M1 AP1S1 AP3M2 APEH APOL6 AQP3 ARF1 ARHGAP5 ARHGDIA ARHGEF18 ARHGEF6 ARID4B ARID5B ARL4A ARL6IP5 ARL6IP6 ARMH1 ARMH3 ARPC1B ARPC5 ARPC5L ARRDC2 ARSA ASF1A ASXL2 ATF7IP2 ATG14 ATG16L2 ATG2A ATG4D ATIC ATOX1 ATP2B4 ATP5MF ATP5PD ATP6V0C ATP6V0E1 ATP8B2 ATRX ATXN10 BACH2 BANF1 BCAS2 BCKDHA BCL11B BCL2 BCL7B BCLAF1 BEX2 BLOC1S6 BORCS7 BRD1 BRD7 BROX BSDC1 BTG1 BTG2 BTG3 BUD31 BZW1 BZW2 C11orf58 C15orf40 C19orf12 C1orf162 C1orf174 C1orf21 C5orf24 C9orf78 CALM3 CALR CAMLG CAMTA1 CANX CAPG CAPN1 CAPZB CARD16 CARD8 CARHSP1 CARS1 CAT CBLB CBR1 CCDC167 CCDC59 CCDC82 CCDC93 CCL4 CCL5 CCM2 CCND2 CCNH CCNQ CCNT1 CCR4 CCR7 CD27 CD28 CD4 CD46 CD55 CD59 CD7 CD74 CD79B CD81 CD82 CD8A CD99 CDC16 CDC42 CDC42SE2 CDK10 CDK13 CDK6 CDK9 CDKN1B CDKN2A CDS2 CEACAM21 CEBPB CENPC CENPK CEP350 CERK CFAP298 CHCHD2 CHD2 CHD4 CHD7 CHIC2 CHMP1B CHMP6 CHMP7 CHORDC1 CHST11 CIAO2A CIRSR CISH CITED4 CKLF CLEC2B CLEC2D CLK1 CMC1 CMC2 CMTM3 CMTM6 CMTM7 CNOT1 CNOT8 CNPY2 CNTRL COA3 COA4 COG3 COG5 COMMD4 COMT COPS2 COQ7 CORO1A CORO1B CPSF1 CPSF6 CPT1A CRBN CREM CSDE1 CSKMT CSNK1D CSNK1G3 CST7 CSTB CTLA4 CTSA CTSB CTSH CTSW CUL3 CWC15 CYBC1 CYCS CYLD DARS1 DAZAP2 DBF4 DBNL DBP DCAF11 DCAF7 DCP1A DDA1 DDB2 DDIT3 DDIT4 DDX17 DDX21 DDX24 DDX3X DDX46 DDX6 DECR1 DEDD2 DENND10 DERL2 DEXI DGKA DGKE DGUOK DIAPH1 DICER1 DIP2B DNAAF2 DNAJA1 DNAJA2 DNAJB1 DNAJB6 DNAJC15 DNMT1 DNMT3A DNPH1 DOCK10 DOCK11 DPP4 DPYD DUSP10 DUSP2 DUSP4 DUSP8 DUT DYNLL1 DYNLT3 EBNA1BP2 ECE1 ECH1 EEA1 EEIG1 EFHD2 EID1 EIF1AX EIF1B EIF2S3 EIF3B EIF4A1 EIF4A3 EIF4H EIF5A ELF1 ELK3 ELL2 ELOC ELP5 EMC3 EML3 ENC1 ENO1 ENY2 EPB41 EPC1 EPSTI1 ERAP1 ERAP2 ERBIN ERN1 ERO1A ESYT1 ETF1 ETFA ETFB ETHE1 EVI2A EVL EXOC3 EZR F2R FAM107B FAM120A FAM13A FAM89B FBXL16 FBXO7 FCMR FCRL6 FGD3 FGFBP2 FHIT FKBP11 FKBP1A FKBP5 FLII FLNA FLNB FLT3LG FLYWCH2 FNBP1 FOSB FOSL2 FOXP3 FRYL FUBP1 FURIN FUT8 FYB1 FZR1 G3BP1 G3BP2 GABARAPL1 GADD45A GADD45B GALT GBP2 GBP5 GCHFR GDI2 GET4 GGNBP2 GIMAP1 GIMAP7 GIT2 GLCCI1 GLG1 GLUL GMCL1 GMDS GMPR2 GNA13 GNAQ GNG10 GOLGA3 GOLGA8B GOLGB1 GOPC GPR174 GPR65 GPS2 GRN GSDMD GSTM1 GTF2A2 GTF2B GTF2H5 GTF2I GTF3C6 GUK1 GZMB GZMH GZMM H2AC20 H2AJ H2AX H4C3 HADHB HAGH HAUS2 HAUS3 HAX1 HCLS1 HCST HDAC1 HDAC7 HDHD5 HDLBP HERC2 HERPUD1 HERPUD2 HEXIM1 HIGD2A HIKESHI HINT2 HIPK2 HK1 HMGB2 HMGN2 HMGXB4 HMOX2 HNRNPA2B1 HNRNPAB HNRNPH3 HNRNPLL HNRNPUL2 HOPX HPCAL1 HPRT1 HSP90AA1 HSPA5 HSPA9 HTATSF1 HYCC1 IBTK ICE2 ICOS IDI1 IER2 IER5 IFI35 IFITM3 IFNAR2 IFNG IFNGR1 IFRD1 IGFLR1 IGSF8 IKBKB IKZF3 IKZF5 IL10RA IL16 IL17RA IL21R IL27RA IL2RA IL2RB IL2RG IL4R IL6R IMMT IMPDH2 INPP4B IQGAP2 IRF2 IRF7 IRS2 ISCA1 IST1 ITGA4 ITGA6 ITGB1 ITM2A IVNS1ABP JPT1 JTB JUN JUND KAT2B KATNBL1 KCMF1 KDM5B KDSR KIAA0040 KIAA0319L KIF20B KLF10 KLF6 KLF9 KLHL2 KLRB1 KLRC4 KLRD1 KLRG1 KLRK1 KMT2E KPNA2 KRR1 KRT10 L3MBTL3 LAG3 LAGE3 LAMP2 LAPTM4A LARP1 LARS1 LAT LCK LDHB LEF1 LEPROTL1 LFNG LGALS3 LGALS9 LHPP LIMD2 LIMS1 LINS1 LMNA LNPEP LPAR2 LPGAT1 LPIN1 LPXN LRCH4 LSM14A LSM6 LSM8 LST1 LTB LY9 LYAR LYPLA1 M6PR MACF1 MACROH2A1 MAF MAL MALT1 MAN2C1 MAP3K1 MAP3K8 MAP4K2 MAPK1IP1L MAPKAPK2 MAPKAPK3 MAPRE1 MARCKSL1 MAST4 MAT2B MATK MCM5 MCOLN2 MCUB MDFIC MDN1 MED10 MED13L MED15 MED30 MED9 MESD METRNL MEX3C MFHAS1 MGST3 MICAL1 MICOS10 MIDN MINDY2 MKRN1 MLLT3 MMD MOB2 MOGS MORF4L1 MOSPD3 MPG MPI MPRIP MPV17 MRPL10 MRPL12 MRPL14 MRPL20 MRPL22 MRPL24 MRPL28 MRPL34 MRPL51 MRPS12 MRPS34 MSI2 MT-ATP8 MT-ND2 MT-ND3 MT-ND4 MT-ND4L MT-ND5 MT1F MTAP MTCH2 MTERF4 MTHFD2 MTHFS MTLN MTR MTRF1L MTX1 MVD MVP MYC MYLIP N4BP2 NASP NBEAL2 NBR1 NCF1 NCKAP1L NCOA3 NCOR2 NCSTN NDFIP1 NDRG1 NDUFA7 NDUFAF3 NDUFB3 NDUFB5 NDUFC2 NDUFS5 NECAP1 NELL2 NFATC3 NFE2L2 NFKBIB NGDN NICOL1 NINJ1 NIPAL3 NIT2 NKG7 NME1 NME2 NOC2L NOL7 NOP56 NOSIP NPC2 NPDC1 NPEPPS NR3C1 NRDC NSA2 NSD2 NSMCE1 NSMF NT5C NUBP1 NUCB1 NUCB2 NUCLEOLIN NUDT1 NUDT5 NUMA1 NUP210 NUP54 NUP98 ODC1 OGT ORMDL3 OSER1 OSGIN2 OSTF1 OXLD1 OXNAD1 P2RY8 PA2G4 PABPC4 PAG1 PAIP2 PAK2 PAPOLA PARP1 PARP8 PARVG PASK PATL1 PATL2 PAXX PBX4 PBXIP1 PCED1B PCGF5 PCIF1 PCMT1 PCMTD2 PCNT PCSK7 PDCD4 PDCD7 PDE12 PDE3B PDE4B PDE7A PDHB PDK1 PDP1 PDXK PDZD8 PECAM1 PELI1 PEPD PER1 PET100 PFDN2 PFDN5 PFKL PGAP6 PGGHG PGLS PGM1 PHACTR2 PHF1 PHF12 PHF19 PHF20 PHKB PHLDA1 PHTF2 PHYKPL PIEZO1 PIGA PIK3CD PIK3IP1 PIK3R1 PIM2 PIN4 PITHD1 PLAAT3 PLAAT4 PLCG1 PLCL2 PLEC PLEK PLEKHO1 PLK3 PLSCR3 PMAIP1 PMVK PNISR PNKP PNP PNRC1 PNRC2 POLB POLR1D POLR2M POMP POU2F2 PPA1 PPM1A PPM1M PPP1R14B PPP1R15A PPP1R16B PPP1R18 PPP1R2 PPP1R35 PPP1R3F PPP2CA PPP3CC PPT1 PRDM1 PRDX1 PRDX2 PRDX3 PRELID3B PRKCQ PRKDC PRKX PRMT1 PRP4K PRPF40A PRPF6 PRPSAP2 PRRC2C PRXL2C PSMD7 PSME3IP1 PSME4 PTAR1 PTGER2 PTGER4 PTGES3 PTMS PTP4A2 PTPRC PUS7L PYCR2 PYM1 RAB11FIP1 RAB14 RAB22A RAB2A RAB4B RAB5A RAB5C RAB5IF RAB9A RABGGTB RAC2 RALBP1 RANBP2 RAP1B RASGRP1 RASGRP2 RASSF1 RASSF3 RBBP6 RBL2 RBM10 RBM15 RBM3 RBM39 RBM7 RBM8A RBMX RCAN3 RCOR1 RCSD1 RECQL REEP3 REEP5 REL RELA RELB RELL1 RETREG1 REXO2 RFK RFLNB RGCC RGS10 RHBDD2 RHOC RHOH RIC3 RILPL2 RIPOR2 RNASEH2B RNASET2 RNF114 RNF139 RNF145 RNF149 RNF168 RNF19A RNF214 RNF5 RNMT RPA1 RPA3 RPF1 RPL21 RPS27L RPS29 RPS6KA1 RPS6KA5 RPTOR RPUSD3 RRBP1 RRP7A RRS1 RSL24D1 RSRC2 RSU1 RTKN2 RTN3 RUNX3 RUVBL1 RWDD1 RYK S100A11 S1PR1 S1PR4 S1PR5 SACM1L SAMD9 SAMD9L SAMHD1 SAMM50 SAMSN1 SAP18 SAP30BP SAR1A SATB1 SBDS SCRN2 SDE2 SDF2L1 SDF4 SDHC SELENOF SELENOH SELENOK SELENOM SELENOO SELENOT SELL SELPLG SENP7 SEPHS2 SEPTIN1 SEPTIN11 SEPTIN2 SEPTIN6 SERINC1 SERINC5 SESN3 SETD1B SF3B5 SF3B6 SGMS1 SH2D2A SH3BP5 SHMT2 SIPA1L1 SIRAL2 SIRPG SIT1 SKA2 SKIC3 SKIC8 SLC15A4 SLC25A11 SLC25A36 SLC25A45 SLC25A46 SLC2A3 SLC38A10 SLC38A2 SLC39A8 SLC3A2 SLC40A1 SLC71A1 SLC7A5 SLFN5 SLU7 SLX9 SMARCC1 SMC1A SMC4 SMIM10L1 SMIM12 SMIM26 SMIM7 SMPD1 SNAPIN SNIP1 SNRNP27 SNRNP35 SNRPA SNRPA1 SNRPB SNW1 SNX17 SNX29 SNX5 SNX9 SOCS2 SOCS3 SOD2 SON SORL1 SOS1 SPEN SPN SPTAN1 SPTBN1 SQOR SREK1IP1 SRP54 SRRM1 SRRM2 SRRT SRSF5 STAT1 STAT2 STAT5B STK16 STK17A STMN1 STN1 STOM STRAP STX11 SUB1 SUCO SUMO3 SUPT16H SUPT5H SUPV3L1 SUSD3 SYF2 SYNE1 SYNE3 SYNRG SYS1 SYTL1 SYTL3 SZRD1 TAB2 TACC3 TAF15 TALDO1 TANK TAOK1 TAPBP TARDBP TARS3 TASOR2 TBC1D14 TBC1D4 TBL1X TBPL1 TCEA3 TCF7 TCP11L2 TECPR1 TENT2 TERF2IP TESPA1 TEX264 TFRC THAP11 THAP12 THEM4 THUMPD3 TIAM1 TIMM8B TIMMDC1 TIMP1 TLK1 TLN1 TM9SF2 TMA7 TMBIM6 TMC6 TMC8 TMEM123 TMEM134 TMEM14B TMEM14C TMEM156 TMEM167B TMEM179B TMEM204 TMEM208 TMEM39A TMEM41B TMEM50B TMEM63A TMEM71 TMIGD2 TNF TNFRSF18 TNFRSF1B TNFRSF25 TNFRSF4 TNFSF10 TNIK TNRC6B TOB1 TOM1 TOMM20 TOP2B TP53BP2 TP53INP1 TPGS1 TPGS2 TPM4 TPP1 TPR TRA2A TRA2B TRABD2A TRADD TRAF3IP3 TRAF5 TRAK2 TRAPPC1 TRAPPC6A TRAT1 TRIB2 TRIM22 TSC22D3 TSHZ2 TSPAN5 TSPYL2 TSTD1 TTC19 TTC38 TTN TUBA1A TUBA1B TUBA1C TUBB4B TUG1 TWF2 TXK U2AF2 UBA1 UBA2 UBAP1 UBC UBE2B UBE2D3 UBE2E3 UBE2F UBE2J2 UBE2V2 UBE4A UBTF UBXN11 UCP2 UGP2 UNC45A UPP1 UQCC3 UQCRFS1 UROD USO1 USP10 USP12 USP16 USP22 USP36 USP42 USP46 UXS1 VAPA VIM VKORC1 VOPP1 VPS35 VPS36 VPS4B VSIR VTA1 WARS2 WASHC3 WBP11 WDFY2 WDR45B WDR74 WHAMM WWP1 XAB2 XAF1 XPO1 XRCC5 YBX3 YDJC YES1 YPEL5 YTHDC1 ZBTB38 ZC3H15 ZC3HAV1 ZDHHC12 ZEB2 ZFAND2A ZFX ZKSCAN1 ZMAT2 ZMYND8 ZNF207 ZNF394 ZNF430 ZNF593 ZNF644 ZNF688

Column: pone.0320744.s007.xlsx-pre_ControlvPoor_Tcells-Unnamed_0
Genes (2346): AAR2 AATF ABCC1 ABHD12 ABHD14B ABI1 ABRACL ACAA2 ACADVL ACAP2 ACBD3 ACBD5 ACIN1 ACP5 ACTG1 ACTL6A ACTN1 ACTN4 ACTR1B ACTR2 ADA ADAM10 ADAM19 ADAM8 ADAR ADGRE5 ADH5 ADK ADNP ADPGK ADPRM ADSL ADTRP AEBP2 AFF1 AFF4 AFTPH AGFG1 AGO2 AGPAT3 AGTPBP1 AGTRAP AHNAK AHR AHSA1 AIDA AIF1 AIMP1 AK5 AK6 AKAP13 AKAP7 AKAP8 AKAP8L AKAP9 AKIRIN2 AKT2 AKTIP ALG13 ALKBH7 ALOX5AP ALYREF AMD1 AMFR ANAPC13 ANAPC16 ANAPC5 ANKHD1 ANKIB1 ANKLE2 ANKRD11 ANKRD12 ANKRD13A ANKRD17 ANKRD28 ANKRD36 ANKRD36B ANKRD36C ANKRD39 ANKRD44 ANO6 ANO9 ANP32E ANTKMT ANTXR2 ANXA1 ANXA2 ANXA2R ANXA5 AOAH AP1G1 AP3B1 AP3M2 AP3S1 APBA2 APBB1 APEX1 APOBEC3C APOL6 ARAP2 ARF1 ARF5 ARF6 ARFGAP3 ARFGEF1 ARFRP1 ARGLU1 ARHGAP26 ARHGAP4 ARHGAP5 ARHGDIA ARHGEF1 ARHGEF18 ARHGEF6 ARID1B ARID2 ARID4A ARID4B ARID5A ARID5B ARIH1 ARIH2 ARK2N ARL16 ARL2 ARL4A ARL4C ARL8A ARLN ARPC1B ARPC2 ARPC3 ARPC5 ARPC5L ARPP19 ARRDC2 ARSA ASCC3 ASF1A ASH1L ASMTL ASXL1 ATAD2 ATAD2B ATE1 ATF1 ATF4 ATF7IP ATF7IP2 ATG13 ATG14 ATG2A ATG4B ATG4D ATG5 ATL3 ATOSA ATP11B ATP13A3 ATP1B3 ATP2A2 ATP2A3 ATP2B1 ATP2B4 ATP5F1C ATP5MK ATP5PO ATP6V0A2 ATP6V0B ATP6V0E1 ATP6V1H ATP8A1 ATP9B ATRX ATXN1 ATXN2L ATXN7 AZIN1 B3GNT2 B4GALT1 BACC1 BACH1 BAD BAG1 BAK1 BANF1 BAX BAZ1A BAZ2A BBC3 BBLN BCAS2 BCL10 BCL2 BCL2L11 BCL3 BCL7B BCLAF1 BDP1 BECN1 BEST1 BEX2 BEX3 BHLHE40 BID BIRC3 BIRC6 BLCAP BLOC1S2 BLOC1S4 BLOC1S6 BLTP1 BLTP2 BLVRA BMAL1 BNIP2 BNIP3 BORCS5 BPTF BRAF BRAP BRD10 BRD2 BRD4 BRD7 BRD9 BRMS1 BROX BRWD1 BST2 BTAF1 BTBD1 BTG2 BTG3 BTN3A1 BUB3 BUD31 BZW1 BZW2 C11orf58 C11orf68 C12orf57 C12orf75 C12orf76 C14orf119 C16orf54 C19orf25 C1D C1orf162 C1orf52 C6orf62 C9orf78 CA5B CAB39 CALCOCO1 CALCOCO2 CALM1 CALR CAMK4 CAND1 CANX CAPG CAPN1 CAPN15 CAPN2 CAPN7 CAPNS1 CAPRIN1 CAPZA1 CAPZB CARD11 CARD16 CARHSP1 CARS1 CASK CASP4 CASP8 CAST CBFB CBLB CBLL1 CBX1 CBX4 CCDC12 CCDC124 CCDC167 CCDC186 CCDC59 CCDC69 CCDC88B CCL4 CCND2 CCND3 CCNH CCNK CCNL1 CCNT1 CCNY CCR4 CCR7 CCSER2 CD151 CD27 CD28 CD2AP CD3E CD40LG CD44 CD46 CD47 CD48 CD5 CD55 CD58 CD59 CD69 CD74 CD79B CD82 CD84 CD96 CDC123 CDC14A CDC25B CDC40 CDC42 CDC42EP3 CDC50A CDC73 CDK11A CDK11B CDK12 CDK13 CDK16 CDK17 CDK4 CDK6 CDKN1B CDKN2A CDKN2D CDS2 CDV3 CEBPG CEBPZ CELF2 CEMIP2 CENPB CENPC CEP350 CEP68 CEP78 CEP85L CEP95 CERT1 CFLAR CHCHD3 CHCHD7 CHD1 CHD2 CHD4 CHD6 CHD7 CHD8 CHFR CHIC2 CHMP1B CHMP2A CHMP4B CHMP7 CHORDC1 CHP1 CHRAC1 CHST11 CHTOP CHURC1 CIRSR CISD2 CISH CITED2 CLASP2 CLDND1 CLEC2B CLIC1 CLIC3 CLINT1 CLIP1 CLK1 CLNS1A CLSTN1 CLTB CLTC CMC1 CMC2 CMTM3 CMTM6 CNBD2 CNBP CNN2 CNOT1 CNOT2 CNOT6L CNST CNTRL COA3 COG3 COG5 COIL COL18A1 COMMD6 COMMD7 COMTD1 COPA COPE COPS2 COPS3 COPS5 COQ10B CORO1B CORO7 COTL1 COX19 COX4I1 COX5A COX6A1 COX8A CPD CPSF1 CPT1A CRCP CREBBP CREBRF CREBZF CRELD2 CREM CRIP1 CRIP2 CRLF3 CRNKL1 CRTC3 CRY1 CRYBG1 CS CSDE1 CSGALNACT2 CSNK1A1 CSNK1D CSNK1E CSNK1G3 CSNK2A1 CSRNP1 CTDNEP1 CTDSP1 CTDSPL2 CTLA4 CTPS1 CTSB CTSC CTSD CTSH CTSS CTSZ CUL2 CUL3 CUL4A CUL5 CWC15 CWC25 CXCR4 CXorf38 CYB5A CYB5R1 CYB5R4 CYCS CYFIP2 CYLD CYTH1 CYTIP DAD1 DAXX DAZAP1 DBF4 DBP DCAF11 DCAF15 DCAF5 DCP2 DCTN4 DCUN1D5 DCXR DDA1 DDHD1 DDIT4 DDX18 DDX19B DDX21 DDX24 DDX39A DDX3X DDX46 DDX49 DDX6 DDX60L DEK DELE1 DENND10 DENND1B DENND2D DENND4A DENND6A DERL1 DESI1 DESI2 DEXI DGAT1 DGKE DGLUCY DHPS DHRS7 DHX29 DHX36 DHX38 DHX8 DHX9 DIAPH1 DICER1 DIP2B DIS3 DLG1 DMAC1 DMAC2L DMTF1 DMXL1 DNAJA3 DNAJB1 DNAJB11 DNAJB12 DNAJB14 DNAJB6 DNAJB9 DNAJC1 DNAJC15 DNAJC19 DNAJC2 DNAJC21 DNAJC3 DNAJC7 DNM1L DNM2 DNPEP DNPH1 DNTTIP2 DOCK10 DOCK11 DOCK2 DOK2 DPP8 DPP9 DPY30 DR1 DRC8 DRG2 DSTN DUS3L DUSP1 DUSP10 DUSP16 DUSP2 DUSP4 DUSP5 DYM DYNC1H1 DYNC1LI1 DYNC1LI2 DYNLL1 DYNLL2 DYNLT1 DYNLT2B DYRK1A DYRK2 EAPP EBAG9 EBP ECE1 ECI2 EDEM1 EDRF1 EED EEF1B2 EEF1D EEF1G EFCAB14 EFHD2 EFTUD2 EGLN2 EHBP1L1 EHD4 EHMT1 EIF1 EIF2A EIF2AK1 EIF2AK2 EIF3A EIF3B EIF3J EIF4A1 EIF4A2 EIF4A3 EIF4E3 EIF4EBP2 EIF4G2 EIF5 EIF5A ELF1 ELF2 ELK4 ELMO1 ELOA ELOVL5 EMB EMC3 EMC7 EMG1 EML2 EML3 EML4 ENC1 ENO1 ENO2 ENTPD4 EP300 EP400 EPB41 EPC1 EPC2 EPHX2 EPS15 EPS15L1 EPSTI1 ERAP2 ERBIN ERICH1 ERN1 ERO1A ERP44 ESCO1 ESYT2 ETF1 ETFB ETFRF1 ETHE1 ETNK1 ETV6 EXOC4 EXOC8 EXOSC5 EXOSC7 EXOSC8 EXOSC9 EZR FAAP20 FABP5 FAM107B FAM111A FAM120A FAM133B FAM13A FAM13B FAM162A FAM177A1 FAM50A FAM53B FAM76B FAM89B FARSA FAS FBL FBLN5 FBRS FBXO21 FBXO28 FBXO33 FBXO34 FBXO7 FBXW7 FCGRT FCMR FEM1B FGFBP2 FHIP2A FHIT FKBP11 FKBP1A FKBP5 FLI1 FLII FLNA FLNB FMC1 FMNL1 FMR1 FNBP1 FNBP4 FNDC3A FNIP1 FNTA FOS FOSB FOSL2 FOXJ3 FOXK1 FOXK2 FOXN3 FOXP3 FRG1 FRYL FTH1 FTL FURIN FUT8 FYTTD1 G3BP2 GABARAPL1 GABARAPL2 GADD45A GADD45B GAK GALM GAPDH GAPVD1 GATA3 GATAD2A GBF1 GBP1 GBP2 GBP4 GBP5 GCH1 GDE1 GET3 GET4 GIMAP1 GIMAP2 GIMAP4 GIMAP5 GIMAP6 GIMAP7 GIMAP8 GINM1 GIT2 GLG1 GLIPR1 GLIPR2 GLRX GLS GLUD1 GLUL GMDS GMPS GNA13 GNAI2 GNAI3 GNAQ GNB1 GNB5 GNG2 GNL1 GNL2 GNLY GNPTAB GOLGA3 GOLGA4 GOLGA8B GOLGB1 GOLPH3 GOLT1B GPATCH8 GPBP1 GPBP1L1 GPCPD1 GPR108 GPR65 GPRIN3 GPX4 GRAP2 GRB2 GRIPAP1 GRK5 GRPEL1 GSK3B GSPT1 GSTK1 GSTM2 GTF2B GTF2E2 GTF2H5 GTF3A GTF3C1 GTF3C6 GTPBP4 GUK1 GUSB GZMA GZMB GZMK GZMM H1-2 H1-3 H1-4 H2AC20 H2AC25 H2AJ H2AX H3-3B H3C4 HAPLN3 HAPSTR1 HAUS2 HAUS3 HAX1 HBP1 HBS1L HCFC1 HCLS1 HDAC10 HDDC2 HDDC3 HDGF HDIP1 HDLBP HEATR1 HEBP2 HECA HECTD1 HECTD4 HELZ HERC1 HERC2 HERPUD1 HERPUD2 HEXA HEXIM1 HIF1A HIPK1 HIPK2 HIVEP1 HM13 HMGB1 HMGB2 HMGN3 HMGXB3 HMGXB4 HMOX2 HNRNPA3 HNRNPAB HNRNPF HNRNPH1 HNRNPL HNRNPLL HNRNPU HNRNPUL1 HOOK3 HOPX HPF1 HPRT1 HSBP1 HSD17B11 HSD17B8 HSH2D HSP90AA1 HSPA1A HSPA4 HSPA5 HSPA9 HSPB1 HSPD1 HTATSF1 HUS1 HUWE1 HYCC1 HYOU1 IBTK ICAM2 ICE1 ICOS ID2 ID3 IDH2 IDI1 IDS IER2 IER5 IFFO2 IFI27L2 IFITM2 IFITM3 IFNGR1 IFRD1 IFT57 IGF2R IGSF8 IKBKE IL10RA IL12RB1 IL16 IL21R IL2RA IL2RB IL2RG IL32 IL4R IL6R IL7R ILF2 ILF3 ILKAP ILRUN IMMT IMP3 IMPDH1 IMPDH2 ING3 ING4 INO80 INO80D INPP5D INPP5K INSIG1 INTS12 INTS6 IPCEF1 IQGAP1 IQGAP2 IQSEC1 IRAG2 IRAK1 IRF1 IRF2 IRF2BP2 IRF9 IRS2 ISCA1 ISCA2 ISCU ISG15 ISG20 ISG20L2 ISYNA1 ITCH ITGA4 ITGA6 ITGAL ITGB1 ITGB1BP1 ITGB2 ITGB7 ITM2A ITM2B ITPKB ITPR2 ITSN2 IVNS1ABP JAGN1 JAK1 JAK3 JAML JARID2 JMJD1C JMJD6 JMY JOSD1 JPT1 JUN JUNB JUND KANSL2 KARS1 KAT2B KAT6A KAT6B KAT7 KAT8 KATNA1 KBTBD2 KCMF1 KCNAB2 KCTD20 KDM2A KDM2B KDM3A KDM4C KDM5A KDM5B KDM5C KDM6A KDM7A KIAA0319L KIAA1143 KIDINS220 KIF20B KIF21B KIF22 KIF5B KLC1 KLF10 KLF3 KLF6 KLHDC3 KLHDC4 KLHL2 KLHL28 KLRC4 KLRG1 KMT2C KMT2E KPNA2 KPNA3 KPNA4 KPNB1 KRCC1 KRR1 KRT10 L3MBTL3 LAGE3 LAIR1 LAMP2 LAMTOR4 LAMTOR5 LAP3 LARP1 LBH LBR LCOR LCP1 LDHA LDLRAP1 LEF1 LEMD3 LEPROTL1 LETM2 LFNG LGALS1 LGALS3 LGALS8 LGALS9 LIME1 LIMS1 LLPH LMAN1 LMBR1L LMNA LMNB1 LMO4 LPAR2 LPGAT1 LPIN2 LPP LRBA LRIF1 LRRC59 LRRC8C LRRFIP1 LRRFIP2 LRRN3 LSM1 LSM12 LSM5 LSM6 LSR LST1 LTB LTBP3 LUC7L LUC7L3 LY6E LY9 LYPLA1 LYSMD2 LYST MACF1 MACROH2A1 MAD2L2 MADD MAEA MAF MAGED2 MAGT1 MALT1 MAML1 MAML2 MAN1A2 MAN2A1 MAN2B1 MAP1LC3B MAP2K2 MAP2K3 MAP2K7 MAP3K1 MAP3K2 MAP3K5 MAP3K8 MAP4 MAP4K1 MAP4K4 MAP4K5 MAPK1IP1L MAPK3 MAPK8IP3 MAPK9 MAPKAP1 MAPKAPK2 MAPKAPK3 MAPRE1 MAPRE2 MARCKSL1 MARF1 MARK3 MAST4 MAT2A MAT2B MBD2 MBD4 MBNL1 MCL1 MCM5 MCPH1 MDFIC MDH2 MDM2 MDM4 MEAF6 MECP2 MED11 MED13 MED13L MED23 MED25 MED27 MED6 MEF2D METRNL METTL23 METTL5 MEX3C MFHAS1 MFSD11 MGAT1 MGMT MGST3 MIA3 MICAL1 MICOS10 MID1IP1 MIDN MIER1 MINDY2 MIS18BP1 MITD1 MLLT3 MMD MOAP1 MOB1A MOB2 MON2 MOSPD3 MPC2 MPG MPHOSPH8 MPHOSPH9 MPLKIP MRFAP1L1 MRPL10 MRPL18 MRPL20 MRPL28 MRPL37 MRPL44 MRPL46 MRPL47 MRPL50 MRPL51 MRPL54 MRPS18B MRPS18C MRPS21 MRPS25 MRPS26 MRPS31 MRPS33 MRPS6 MSI2 MSL2 MSN MT-ATP6 MT-ATP8 MT-ND1 MT-ND2 MT-ND3 MT-ND4 MT-ND4L MT-ND5 MT-ND6 MT1E MT1F MT2A MTCH1 MTCH2 MTDH MTFP1 MTHFD2 MTIF3 MTLN MTMR6 MTPN MTREX MTRFR MTRR MTX1 MVD MVP MX2 MXD1 MXD4 MXI1 MYADM MYC MYCBP2 MYD88 MYDGF MYH9 MYL12A MYL6 MYO1F MYO1G MYO5A MYO9B N4BP1 N4BP2 N4BP2L1 NAA15 NAA25 NAA50 NADSYN1 NAMPT NANS NAP1L4 NAPG NAPRT NARF NBEAL2 NCBP3 NCF1 NCKAP1L NCLN NCOA1 NCOA2 NCOA3 NCOA7 NCOR1 NCOR2 NDE1 NDEL1 NDFIP1 NDRG1 NDUFA10 NDUFA3 NDUFA6 NDUFA8 NDUFA9 NDUFAF3 NDUFB1 NDUFB9 NDUFC1 NDUFS5 NDUFV2 NECAP1 NEDD9 NELL2 NFAT5 NFATC1 NFATC2IP NFE2L2 NFKB1 NFKB2 NFKBIA NFKBIB NFKBIZ NGLY1 NIBAN1 NICOL1 NIN NIPBL NISCH NKTR NLRC5 NLRP1 NME1 NME2 NMRK1 NNT NOG NOL11 NOP53 NOP58 NOSIP NPAT NPC2 NPDC1 NPEPPS NPLOC4 NPRL2 NR1D2 NR1H2 NR3C1 NR4A2 NR4A3 NRAS NRDC NSD1 NSD2 NSD3 NSL1 NSMAF NSMCE3 NSMF NSUN5 NT5C NTAN1 NUCB1 NUCLEOLIN NUDT21 NUDT4 NUFIP2 NUP133 NUP153 NUP214 NUP58 NUP98 NUS1 NUTF2 NXF1 NXT1 OCIAD1 ODC1 ODF2L OGA OGDH OGT OLA1 OPA1 OPTN ORAI1 ORMDL2 OS9 OSBP OSER1 OST4 OTUD4 OTULIN OVCA2 OXNAD1 OXSR1 P2RY10 P2RY8 P4HB PACS1 PAFAH1B1 PAG1 PAGR1 PAK2 PAM16 PAN3 PAPOLA PARP1 PARP12 PARP14 PARP9 PARVG PATL1 PATL2 PAXBP1 PBRM1 PBXIP1 PCBP1 PCGF5 PCIF1 PCNT PCNX1 PCSK7 PDCD4 PDCD6 PDCL3 PDE4B PDE4D PDE7A PDIA3 PDIA6 PDP1 PDS5A PDS5B PDXDC1 PDXK PDZD8 PEBP1 PECAM1 PELI1 PEPD PER1 PEX11B PFDN1 PFDN4 PFDN5 PFKL PFKP PFN1 PGAM1 PGAP6 PGK1 PGLS PGP PGRMC2 PHACTR2 PHC2 PHC3 PHF12 PHF19 PHF21A PHF3 PHIP PHKB PHLDA1 PHTF2 PHYKPL PI4KA PICALM PIEZO1 PIGC PIGP PIGT PIK3C3 PIK3CA PIK3IP1 PIK3R1 PIK3R5 PIM3 PIN1 PIP4K2A PITPNB PJA2 PKN2 PLAA PLAC8 PLCD1 PLEC PLEK PLEKHA1 PLEKHA2 PLEKHB1 PLEKHF1 PLEKHF2 PLEKHM1 PLEKHM2 PLEKHO1 PLK3 PMAIP1 PMF1 PNKP PNN PNP PNPLA8 POLE3 POLM POLR1F POLR1H POLR2A POLR2H POLR2L POLR3E POMP POP5 PPA1 PPHLN1 PPIB PPIF PPIP5K2 PPM1A PPM1B PPM1G PPP1CA PPP1CB PPP1CC PPP1R11 PPP1R12A PPP1R14B PPP1R15A PPP1R15B PPP1R16B PPP1R2 PPP2CA PPP2R2A PPP2R2D PPP2R3C PPP2R5A PPP2R5C PPP2R5E PPP3CA PPP4C PPP4R2 PPP4R3A PPP6R1 PPP6R2 PPTC7 PPWD1 PRAF2 PRDM1 PRDM2 PRDX1 PRELID3B PREP PREX1 PRKAA1 PRKAR1A PRKAR2A PRKCB PRKCQ PRKDC PRKRIP1 PRKX PRMT2 PRNP PRORP PRP4K PRPF40A PRR5 PRR7 PRRC1 PRRC2C PRXL2C PSMA4 PSMB2 PSMB5 PSMB6 PSMC1 PSMD14 PSMD7 PSMD8 PSME1 PSME2 PSME4 PSPC1 PTAR1 PTBP1 PTBP3 PTEN PTGER2 PTGER4 PTGES3 PTP4A2 PTPN1 PTPN11 PTPN18 PTPN22 PTPN6 PTPN7 PTPRA PTPRC PTPRE PTPRJ PTS PTTG1 PUM1 PUM2 PURA PXN PYCR2 PYROXD1 QKI QRICH1 R3HDM1 RAB11FIP1 RAB11FIP2 RAB18 RAB1A RAB21 RAB22A RAB27A RAB2A RAB37 RAB5A RAB5C RAB5IF RAB8B RABEP1 RABGAP1L RABGGTB RABL6 RAD21 RAD23B RAD51C RALGAPA1 RALGAPA2 RALGDS RAMAC RANBP2 RANBP9 RAP1B RAP1GAP2 RAP1GDS1 RAP2A RAPGEF1 RASA2 RASA3 RASGRP1 RASSF5 RASSF7 RB1 RB1CC1 RBBP4 RBBP6 RBIS RBL1 RBM17 RBM25 RBM27 RBM3 RBM33 RBM34 RBM38 RBM39 RBM5 RBM7 RBX1 RC3H1 RC3H2 RCOR1 RCOR3 REEP3 REEP5 REL RELB RELCH REPIN1 RETREG1 REV3L REX1BD REXO1 REXO2 RFC1 RFK RFTN1 RGL4 RGS1 RGS10 RGS14 RHBDD2 RHOG RHOH RIC1 RIC8A RICTOR RILPL2 RIN3 RIOK1 RIOK3 RLF RMC1 RMND5A RNASEH1 RNF10 RNF111 RNF114 RNF115 RNF125 RNF126 RNF130 RNF139 RNF145 RNF149 RNF166 RNF168 RNF169 RNF19A RNF213 RNF214 RNF38 RNF7 RNMT RNPC3 RNPEPL1 ROCK1 RORA RP9 RPA2 RPF1 RPL13A RPL22 RPL27 RPL27A RPL31 RPL38 RPL9 RPN1 RPN2 RPP25L RPS20 RPS29 RPS6KA5 RPS6KB1 RRAGA RRAS2 RRBP1 RRM1 RRS1 RSBN1L RSF1 RSRC2 RSU1 RTCA RTF1 RTKN2 RTL8A RTL8C RTN3 RTN4 RUNX2 RUNX3 RWDD1 S100A10 S100A4 S100A6 SAFB2 SAMD3 SAMD9L SAMHD1 SAMSN1 SAP30BP SAR1A SAT1 SBDS SBF1 SCAF8 SCAND1 SCFD1 SCLT1 SCML4 SCOC SDCBP SDE2 SDF4 SDHAF1 SDHAF3 SDHD SDR39U1 SEC11C SEC14L1 SEC24B SEC61A1 SEC61B SEC61G SEC62 SEC63 SECISBP2L SEL1L SEL1L3 SELENOH SELENOK SELENOM SELENOO SELL SEM1 SENP7 SEPTIN11 SEPTIN2 SEPTIN6 SERPINB6 SERPINB9 SERTAD1 SESN3 SET SETD1B SETD2 SF1 SF3B1 SF3B2 SFI1 SFPQ SFSWAP SFT2D2 SFXN1 SGF29 SGK1 SGMS1 SGTB SH2D1A SH3BGRL3 SH3GLB1 SHKBP1 SHMT2 SIAH2 SIDT1 SIK3 SIN3A SIPA1L1 SIRAL2 SIRT1 SIRT2 SIRT7 SKIC3 SLA2 SLAIN2 SLC12A9 SLC20A1 SLC25A26 SLC25A32 SLC25A36 SLC25A46 SLC25A5 SLC25A6 SLC2A3 SLC35B1 SLC35D2 SLC35E1 SLC37A3 SLC38A1 SLC38A2 SLC39A10 SLC39A8 SLC3A2 SLC4A7 SLC50A1 SLC66A2 SLC71A1 SLC7A5 SLC7A6 SLCO3A1 SLF1 SLK SLMAP SLTM SMAD3 SMAP1 SMARCA4 SMARCA5 SMARCB1 SMARCC1 SMARCD1 SMARCE1 SMC1A SMC3 SMC4 SMC5 SMCHD1 SMDT1 SMG1 SMG6 SMG7 SMIM20 SMIM26 SMNDC1 SMS SNAP29 SNAP47 SNAPC5 SND1 SNF8 SNIP1 SNRK SNRNP200 SNRPA1 SNRPB SNRPD1 SNW1 SNX20 SNX29 SNX5 SOCS1 SOCS2 SOCS3 SOD1 SOD2 SORBS3 SOS1 SOS2 SP100 SP110 SP140 SP3 SPAG9 SPCS3 SPEN SPINT2 SPOCK2 SPON2 SPOP SPPL2A SPPL3 SPRTN SPRYD3 SPTAN1 SPTBN1 SPTY2D1 SQOR SREK1 SRGN SRP19 SRP72 SRP9 SRPK1 SRRM1 SRRM2 SRRT SRSF1 SRSF10 SRSF2 SRSF5 SRSF7 SRSF8 SSBP1 SSBP2 SSBP4 SSH2 SSU72 ST13 ST6GAL1 ST8SIA4 STAG1 STAM STARD7 STAT1 STAT2 STAT3 STAT4 STAT5B STAU1 STIM1 STIM2 STK10 STK17B STK24 STK39 STK4 STRAP STRN STT3B STX16 STX2 STX8 SUB1 SUCO SUGP2 SUMO1 SUMO3 SUPT20H SUPT3H SUPT5H SUPT7L SUPV3L1 SURF4 SUSD3 SUZ12 SVIP SYAP1 SYNCRIP SYNE1 SYNE2 SYNE3 SYNJ2 SYPL1 SYT11 SYTL1 SZRD1 TAB2 TACC1 TACO1 TAF11 TAF7 TAGAP TAGLN2 TAMALIN TANK TAOK1 TAOK3 TAP2 TAPBP TASOR2 TAX1BP1 TBC1D10A TBC1D14 TBC1D15 TBC1D2B TBC1D4 TBC1D5 TBCC TBL1X TBL1XR1 TC2N TCAF2 TCEA1 TCEAL8 TCERG1 TCF25 TCF7 TCIRG1 TCP11L2 TECPR1 TENT2 TENT5C TERF2IP TET2 TFDP1 TFDP2 TFIP11 TFRC TGFB1 TGFBR2 TGFBR3 TGS1 THAP12 THAP7 THEM4 THOC3 THYN1 TIAL1 TIGIT TIMCC TIMM10 TIMM17A TIMM23 TIMP1 TIPARP TIPE2 TIPRL TKT TLE4 TLK1 TLN1 TM2D3 TM9SF2 TM9SF3 TMA7 TMBIM4 TMEM101 TMEM106B TMEM120A TMEM131 TMEM167A TMEM167B TMEM183A TMEM203 TMEM204 TMEM219 TMEM223 TMEM230 TMEM250 TMEM35B TMEM50A TMEM63A TMEM87A TMF1 TMIGD2 TMOD3 TMX2 TMX4 TNFAIP3 TNFAIP8 TNFRSF14 TNFRSF18 TNFRSF1A TNFRSF1B TNFRSF25 TNFRSF4 TNFSF12 TNFSF8 TNIK TNIP1 TNKS2 TNPO3 TNRC6B TNRC6C TOB1 TOM1 TOMM6 TOMM7 TOP2B TOPBP1 TOPORS TOR1AIP1 TP53BP2 TPGS1 TPGS2 TPM3 TPM4 TPP1 TPP2 TPR TRA2A TRA2B TRABD2A TRADD TRAF1 TRAF3 TRAF3IP3 TRAF7 TRAK2 TRAM1 TRANK1 TRAPPC10 TRAPPC12 TRERF1 TRIB2 TRIM11 TRIM22 TRIM27 TRIM28 TRIM33 TRIM4 TRIM59 TRIP12 TRMT112 TRPC4AP TRPM7 TRRAP TSC22D2 TSC22D3 TSC22D4 TSEN34 TSN TSPAN18 TSPAN5 TSPYL2 TSPYL4 TSTD1 TTC17 TTC19 TTC32 TTC39C TTC9 TTN TUBA1A TUBA1C TUBB4B TUBGCP2 TUFM TULP4 TUT4 TUT7 TWF1 TXN TXNDC11 TXNIP TXNRD1 TYMP TZMP1 U2AF2 UBA1 UBA6 UBAC2 UBALD2 UBASH3A UBB UBC UBE2A UBE2D3 UBE2E3 UBE2F UBE2G1 UBE2G2 UBE2H UBE2J1 UBE2K UBE2L3 UBE2L6 UBE2Q1 UBE2Q2 UBE2S UBE3A UBL5 UBN1 UBR1 UBR2 UBR4 UBR5 UBXN2A UBXN7 UFD1 UGCG UHMK1 UHRF2 UIMC1 UNC119 UNC13D UNC50 UPF3A UPP1 UQCRC1 UQCRFS1 USF2 USF3 USP10 USP12 USP15 USP16 USP24 USP3 USP34 USP36 USP38 USP4 USP46 USP47 USP48 USP7 USP9X USPL1 UTRN UVRAG UXT VAMP3 VAMP5 VAPA VCL VCP VCPIP1 VCPKMT VDAC1 VGLL4 VIM VMA21 VMP1 VOPP1 VPS13A VPS13B VPS13C VPS13D VPS26A VPS26B VPS37B VPS39 VPS53 VPS72 VTI1A WAC WARS2 WASF2 WASHC1 WASHC2C WBP11 WBP2 WDFY1 WDFY2 WDR13 WDR26 WDR43 WDR45 WDR45B WDR48 WDR70 WHAMM WIPF1 WIPI2 WNK1 WTAP WWP1 WWP2 XAF1 XPNPEP1 XPO4 XRN1 XRN2 YARS1 YBX1 YBX3 YKT6 YLPM1 YME1L1 YPEL5 YRDC YTHDC2 YTHDF3 YWHAB YWHAQ YWHAZ YY1 YY1AP1 ZBED11 ZBP1 ZBTB1 ZBTB10 ZBTB11 ZBTB24 ZC3H12A ZC3H12D ZC3H15 ZC3H18 ZC3H6 ZC3H7A ZC3HAV1 ZCCHC2 ZDHHC18 ZDHHC20 ZDHHC24 ZDHHC3 ZEB1 ZEB2 ZFAND1 ZFAND2A ZFAND3 ZFAND5 ZFC3H1 ZFP36 ZFP36L1 ZFP36L2 ZFP91 ZFR ZFX ZFYVE28 ZMYM2 ZNF106 ZNF207 ZNF22 ZNF267 ZNF281 ZNF292 ZNF302 ZNF326 ZNF331 ZNF335 ZNF350 ZNF394 ZNF410 ZNF414 ZNF451 ZNF585A ZNF593 ZNF639 ZNF644 ZNF655 ZNF706 ZNF75A ZNF791 ZNF800 ZNF831 ZNF92 ZNFX1 ZNRF2 ZXDC ZZEF1

Column: pone.0320744.s007.xlsx-post_GoodvPoor_Tcells-Unnamed_0
Genes (796): A1BG ABCC1 ABHD17A ABI3 ABLIM1 ACBD5 ACTN4 ADA ADAM10 ADAP1 ADGRG1 ADRB2 ADSL AEBP2 AFF1 AGPAT4 AGTPBP1 AGTRAP AHR AKIRIN1 AKNA AKT3 ALKBH7 ALOX5AP ANK3 ANKRD28 ANO9 ANTXR2 ANXA11 ANXA2 ANXA7 AOAH AP3M2 APBB1 APMAP APOBEC3C APOBEC3G APOL6 AQP3 ARAP2 AREG ARHGAP10 ARHGAP15 ARHGAP25 ARHGAP26 ARID5A ARID5B ARL4A ARL6IP1 ARMH1 ARPC2 ARPC4 ARPC5L ARRDC3 ASCL2 ATP1A1 ATP2B1 ATP2B4 ATP5IF1 ATP6V0B ATP8A1 BACH2 BAG3 BAX BCL2 BCL2L1 BCL3 BEX2 BEX3 BEX4 BHLHE40 BIRC3 BMAL1 BORCS6 BPTF BRD2 BST2 BTG1 BTG2 BTN3A1 BTN3A2 BTN3A3 BUB3 C11orf21 C12orf75 C14orf119 C1QBP C1orf21 CALHM2 CAMK4 CAPG CARD16 CARD19 CARMIL2 CASK CASP4 CCDC107 CCDC12 CCDC88C CCL4 CCL4L2 CCL5 CCND2 CCNG1 CCNH CCNI CCNY CCR7 CCT8 CD2 CD226 CD244 CD27 CD28 CD38 CD3D CD3G CD4 CD44 CD52 CD53 CD55 CD58 CD59 CD6 CD69 CD7 CD74 CD82 CD84 CD8A CD8B CD99 CDC14A CDC42EP3 CDK11A CDK2AP2 CDKN2A CDR2 CEP78 CFAP36 CFL1 CHKB CHMP7 CHST12 CISD3 CITED4 CLDND1 CLEC2D CLIC1 CLIC3 CLNS1A CMC1 CMPK1 COA3 COMMD4 CORO7 CPD CRIP2 CRTC3 CRYBG1 CSDE1 CSRNP1 CST7 CTSA CTSC CTSD CTSW CX3CR1 CXCR4 CYB561D2 CYLD CYRIB CYTH4 CYTIP DARS1 DBI DCXR DDIT4 DGKA DGLUCY DIAPH1 DIP2A DIP2B DMAC1 DNAJB1 DNAJC1 DNAJC15 DOK2 DPP4 DR1 DRAP1 DRC8 DUSP1 DUSP23 DUSP5 DYNLL1 EBPL ECE1 EEF1B2 EEF1G EEF2 EEIG1 EFHD2 EHD1 EIF2D EIF2S3 EIF3E EIF3L EIF4B EIF4G3 ELMO1 ELOVL5 ENC1 ERAP2 ERO1A ESYT2 ETS1 ETV6 EZR F2R FAM107B FAM13A FAM53B FBXL8 FBXO32 FBXO6 FBXW5 FCGR3A FCMR FCRL6 FGFBP2 FGR FKBP11 FKBP5 FLNA FLT3LG FOS FOSB FOXO1 FOXP1 FTH1 FXYD5 FXYD7 G3BP2 GAB3 GADD45B GALT GART GBP1 GBP2 GBP4 GBP5 GCHFR GEMIN7 GFI1 GIMAP1 GIMAP4 GIMAP7 GK5 GLCCI1 GLIPR1 GLIPR2 GLRX GNG2 GNLY GPR183 GRAMD1A GRAP2 GRK6 GSTM1 GSTP1 GTF3A GYG1 GZMA GZMB GZMH GZMK GZMM H1-2 H1-4 H2AC20 H2AX HABP4 HAPLN3 HCST HDAC7 HEBP2 HELB HERPUD1 HIGD2A HINT1 HIPK2 HIVEP2 HNRNPA1 HSP90AB1 HSPA1A HSPA9 HSPB1 HSPD1 ICAM2 ID2 IDH2 IER2 IER5 IER5L IFI16 IFI27L2 IFI35 IFNG IKZF3 IL12RB1 IL2RG IL32 IL6R IL6ST IL7R IMPDH2 INPP4B IRF1 IRF2 IRF7 ISG20 ISYNA1 ITGA6 ITGAL ITGAM ITGB2 ITM2A ITPKB IVNS1ABP JAK2 JAK3 JPT1 JUNB JUND KDM6A KDSR KEAP1 KIAA0040 KIF21A KLF10 KLF2 KLF9 KLHL36 KLRB1 KLRC4 KLRD1 KLRG1 KLRK1 LAG3 LAIR2 LARS1 LASP1 LAX1 LCP1 LCP2 LDHB LDLRAP1 LEF1 LEPROTL1 LGALS3 LGALS3BP LIMS1 LITAF LLGL2 LMNA LMO4 LPGAT1 LRP10 LRRC8C LSM5 LSR LTB LTBP3 LY6E LYAR MAD1L1 MAL MALT1 MAML2 MAP1LC3B MAP3K1 MAP3K8 MAP4K4 MAPK1 MAPRE2 MARCKSL1 MATK MBP MCOLN2 MCTP2 MCUB MDFIC METRN METRNL MFNG MGAT4A MGAT4B MGMT MIDN MIEN1 MINK1 MIS18BP1 MKRN1 MPI MPRIP MPST MRFAP1L1 MRPL10 MRPL28 MRPL34 MRPL41 MSRA MT-CYB MT-ND1 MT-ND3 MT-ND4 MT-ND4L MT-ND5 MT1E MT1X MT2A MTPN MTSS1 MX2 MXD4 MXRA7 MYADM MYBL1 MYC MYD88 MYL6 MYO1F MZT2A NAA50 NAP1L1 NAP1L4 NBDY NBEAL2 NBPF15 NCALD NCF1 NCK1 NCK2 NDFIP1 NDUFA6 NECAP2 NELL2 NFATC1 NFATC2 NFKB1 NFKB2 NFKBIZ NHERF1 NIP7 NKG7 NLRC5 NMRK1 NOP58 NOSIP NPDC1 NPEPPS NPM1 NPRL2 NQO2 NR1H2 NSA2 NSF NUDT2 OASL OAZ1 OCIAD2 ORAI1 ORMDL3 OSER1 OSTF1 OXA1L OXNAD1 PABPC1 PABPC4 PACS1 PAG1 PAPSS1 PARP10 PARP9 PASK PATL2 PAXX PBXIP1 PCGF5 PCID2 PDCD4 PDE3B PDE4D PDZD11 PEBP1 PELI1 PER1 PET100 PEX6 PFKL PGGHG PHF1 PHPT1 PHTF2 PIK3CG PIK3IP1 PIM2 PIM3 PIN4 PKM PLAAT4 PLAC8 PLEC PLEK PLEKHA1 PLEKHF1 PLK3 PLP2 PLSCR3 PNPLA2 POFUT4 POLR2G POU2F2 PPDPF PPP1CA PPP1CB PPP1R14B PPP1R18 PPP1R2 PPP2R2B PPP5C PRDM1 PRF1 PRKCA PRKCH PRMT2 PRR13 PRR5L PRSS23 PRXL2C PSIP1 PSMA4 PSMA6 PSMB10 PSMB3 PSMB8 PSMB9 PSME1 PSME2 PSME4 PTDSS1 PTGDR PTGER2 PTMS PTP4A2 PTPN12 PTPN22 PTPN4 PTPRC PTPRE PTPRJ PYCARD PYHIN1 R3HDM4 RAB27A RAB29 RAB37 RAB3GAP1 RAB5IF RAC2 RAP1B RAP1GDS1 RAP2A RASAL3 RASSF1 RBM38 RBMX RCAN3 RCSD1 REC8 REEP5 RERE REV3L REX1BD RGCC RGS1 RGS10 RGS3 RHBDF2 RHOC RMND5A RNF138 RNF167 RNF213 RORA RPL22 RPL37A RPL4 RPL5 RPL9 RPLP0 RPS10 RPS25 RPS5 RRAS2 RRP7A RSL1D1 RUNX2 S100A10 S100A4 S100B S1PR4 S1PR5 SAMD3 SAMD9L SAR1A SARAF SASH3 SATB1 SBDS SCP2 SDCBP SDF2L1 SECISBP2 SELENOM SELENOS SELL SERINC5 SERPINB1 SERPINB6 SERPINB9 SERTAD1 SERTAD3 SESN3 SF1 SFXN1 SGTB SH2D2A SH2D3A SH2D3C SH3BGRL3 SH3BP5 SH3YL1 SHISA5 SINHCAF SIRPG SIT1 SLA2 SLAMF7 SLC15A4 SLC20A1 SLC25A24 SLC25A6 SLC2A3 SLC35D2 SLC38A1 SLC40A1 SLC61A1 SLC7A6 SLF1 SLFN5 SMAD7 SMAP2 SMARCA2 SMDT1 SMYD2 SNRPN SNTB1 SNX9 SOCS1 SOCS2 SOCS3 SOD2 SORBS3 SORL1 SP140 SPINT2 SPN SPOCK2 SPON2 SPTBN1 SRGN SRPK2 SRSF6 SRSF9 SSBP3 SSBP4 ST13 ST6GAL1 ST8SIA4 STAT1 STAT3 STN1 STOM STT3B SUB1 SUPT4H1 SUSD3 SVIP SYNE1 SYNE3 SYPL1 SYTL2 TAB2 TACC3 TAF9 TAP1 TAP2 TBC1D4 TBX21 TCEA3 TCF7 TCP11L2 TESC TESPA1 TFDP2 TGFBR1 TGFBR3 THEM4 THEMIS THOC3 TIAM1 TIGIT TIMP1 TLK1 TMCO1 TMEM107 TMEM123 TMEM156 TMEM238 TMEM243 TMEM50A TMEM63A TMEM65 TNFRSF14 TNFRSF1A TNFRSF25 TNFRSF4 TNFSF8 TOB1 TPST2 TRABD2A TRADD TRAT1 TRIM28 TSC22D3 TSEN54 TSHZ2 TSLIG1 TSPAN18 TSPO TSPYL2 TTC38 TTC39C TUBA1A TUFM TUT7 TXK TXNIP UBALD2 UBB UBE2F UBE2L6 UBR2 UGCG UPF2 USP10 USP28 UTRN UXS1 VCL VIM WARS1 WDR74 XAF1 XBP1 XPC YBX3 YPEL5 YWHAQ ZBTB10 ZBTB20 ZBTB38 ZCCHC17 ZEB2 ZFP36 ZFP36L1 ZFP36L2 ZFX ZNF331 ZNF593 ZNF683 ZNF91 ZRSR2
